Paper: PMC7646137
Source: Rummagene, which extracts columns of genes from supplementary tables. Genes are given as human symbols even where the study used another organism, and not in the table's order.

Column: mmc5.xlsx-Table_S5-Unnamed_1
Caption: Supplementary Table S5
Genes (19): ABL1, AREG, BRAF, E2F1, EGFR, ERBB2, ERBB3, KIT, KRAS, MDM2, MTOR, NF1, NF2, NRAS, PIK3CA, PTEN, RAD50, RB1, TP53

Column: mmc5.xlsx-Table_S5-Unnamed_2
Caption: Supplementary Table S5
Genes (22): BRAF, EEF2K, EGFR, ERBB2, ESR1, FGFR2, HRAS, KCNJ5, KIT, KMT2B, KRAS, MAGI1, MAP2K1, MTOR, NF1, PDGFRA, PIK3CA, POU2AF1, PTEN, RNMT, TP53, TSC1

Column: mmc5.xlsx-Table_S5-Unnamed_3
Caption: Supplementary Table S5
Genes (20): ALK, ATM, CDK4, CDKN2A, EGFR, GNAQ, IDH1, IL1B, KRAS, MAP2K1, NF1, NRAS, PAPPA, PIK3CA, PTEN, RET, RNMT, SIK2, TP53, VHL

Column: mmc5.xlsx-Table_S5-Unnamed_4
Caption: Supplementary Table S5
Genes (21): ADAMTS2, ALK, ATM, DSTYK, ERRFI1, FGFR3, FGFR4, GNA11, IDH2, MAP2K1, MAP2K2, MDM2, MYC, PALB2, PIK3CA, PTEN, RNMT, SMAD4, U2AF1, URB2, XRCC1

Column: mmc5.xlsx-Table_S5-Unnamed_5
Caption: Supplementary Table S5
Genes (22): AURKA, BRCA1, CARD11, DDX43, ERBB3, FGFR2, FLNC, FLT3, GATA3, ITPR2, KIT, KRAS, MDM2, NF1, NF2, PIK3CA, PTEN, RNF43, SMARCB1, TET2, TP53, UGT1A1

Column: mmc5.xlsx-Table_S5-Unnamed_6
Caption: Supplementary Table S5
Genes (22): BRCA1, CDK6, CDKN2A, CHEK2, CREBBP, DST, EGFR, EP300, ERBB2, ERCC1, ERRFI1, IGFBP2, IL1B, LRP2, MAP2K2, PAX5, PIK3CA, RB1, RNMT, SACS, SMOX, TP53

Column: mmc5.xlsx-Table_S5-Unnamed_7
Caption: Supplementary Table S5
Genes (18): ARID1A, BRCA2, CREBBP, FANCC, HOXD13, IDH1, KRAS, NF1, NLRP3, NRAS, PDGFRA, PIK3CB, PTEN, RNMT, SMAD3, TSC1, TSC2, UBR5

Column: mmc5.xlsx-Table_S5-Unnamed_8
Caption: Supplementary Table S5
Genes (20): ASXL2, AURKA, BRCA1, CDKN2A, ERBB2, ERCC2, ESR1, FAT1, IGF2, KDR, MAGI1, MAP2K4, MDM2, NRAS, PREX1, PRP4K, PTEN, TET2, TSC1, XPO1

Column: mmc5.xlsx-Table_S5-Unnamed_9
Caption: Supplementary Table S5
Genes (19): ASXL1, AURKA, BMP4, CDKN2A, DPYD, EGFR, ERCC1, IGFBP2, KRAS, LRRK2, NF2, NPAT, PIK3CA, PTCH1, RB1, SMOX, STK11, TGFB1, TP53

Column: mmc5.xlsx-Table_S5-Unnamed_10
Caption: Supplementary Table S5
Genes (20): AMER1, ASXL1, BRCA1, CD274, DNAH8, FANCA, GNA11, HDAC4, IDH1, IL1B, MAP4K2, MTOR, PDE4DIP, PTEN, SERPINA2, SIRT1, SMARCA4, SMOX, TP53, VEGFA

Column: mmc5.xlsx-Table_S5-Unnamed_11
Caption: Supplementary Table S5
Genes (20): BRAF, BRCA2, CDKN2A, EP300, ERBB2, FLCN, GNAQ, HLA-A, KALRN, MGA, MYC, NOTCH1, NRAS, NUP214, RHPN2, TEK, TP53, TPMT, YAP1, ZEB1

Column: mmc5.xlsx-Table_S5-Unnamed_12
Caption: Supplementary Table S5
Genes (16): AREG, ARID1A, B2M, BCOR, BRCA2, DIABLO, FHIT, HDAC2, HMOX1, KRAS, MTOR, MYH9, NF1, PI4KB, TGFB1, TP53

Column: mmc5.xlsx-Table_S5-Unnamed_13
Caption: Supplementary Table S5
Genes (18): BRCA2, CDKN2A, CDKN2B, CDKN2C, CSNK1G3, CYP17A1, EZH2, FANCC, FANCG, MT-CO2, MTOR, NOTCH1, PTEN, RNF43, RNMT, SIK2, TSC2, ZFP69B

Column: mmc5.xlsx-Table_S5-Unnamed_14
Caption: Supplementary Table S5
Genes (18): ALK, ATM, BAX, BRAF, CDKN2A, CHEK1, CREBBP, ERBB4, FASN, MYCL, PBRM1, PLEKHA5, PRCC, PTPRD, RAG1, STK11, SYK, VEGFA

Column: mmc5.xlsx-Table_S5-Unnamed_15
Caption: Supplementary Table S5
Genes (18): ARID1A, ASXL1, BICRA, C1D, FGFR1, FLCN, FRS2, HORMAD1, IL1B, IRAK3, KALRN, LAMA1, MTOR, NSG1, PBRM1, PTCH1, SERPINE1, TP53

Column: mmc5.xlsx-Table_S5-Unnamed_16
Caption: Supplementary Table S5
Genes (16): AKT1, ARID1A, CDKN2A, CHUK, FGFR1, IL1B, KDM5A, MYD88, POLE, PREX1, RORA, SDHC, SETDB1, SHC1, SLC44A4, WNK1

Column: mmc5.xlsx-Table_S5-Unnamed_17
Caption: Supplementary Table S5
Genes (18): ARID1A, BRCA2, CCND1, CTSS, FGFR2, MSH2, MYC, MYLK, NOTCH1, PRKD1, RB1, RORA, SYK, TGFB1, TP53, TYMS, UGT1A1, VEGFA

Column: mmc5.xlsx-Table_S5-Unnamed_18
Caption: Supplementary Table S5
Genes (19): ARID1A, BRAF, CDKN2A, CNTN5, CTNNB1, ERCC2, FHIT, GAS6, HSPH1, IGF1R, KAT2A, MSH6, MTOR, NOTCH1, RB1, RPL22, SOX17, STK11, TIE1

Column: mmc5.xlsx-Table_S5-Unnamed_19
Caption: Supplementary Table S5
Genes (18): ADK, AREG, ATM, BLM, CDKN2B, CDKN2C, CREBBP, CTNNB1, FLT1, MAGI1, MDM4, NOTCH1, OBSCN, PIK3CB, PRAME, TNPO1, URB2, ZBTB16

Column: mmc5.xlsx-Table_S5-Unnamed_20
Caption: Supplementary Table S5
Genes (18): AREG, CASP8, CD274, CFLAR, CIITA, COPS5, DST, HIF1A, IGF1R, KRAS, MGMT, NOTCH1, PTPRD, PTPRT, ROS1, SMAD4, TSHR, VEGFA
